Paper: PMC13594851
Gene lists read by software from the paper's tables and supplementary files (Rummagene). Names were converted to human gene symbols, whatever the organism studied; row order is not kept.

Column: mmc1.xlsx-T2-ClCh_vs_T1-BASAL_up-gene_name
Genes (929): EML3 PNISR GABRE VWCE CSMD3 NEUROD2 REEP6 TTN CHGA PRL PRDM13 ITPRID1 SAMD3 PTPRQ DCLK1 H6PD CTSA RORB ARC SLC5A8 FRMPD4 ADGRB1 YJU2B GLRB MYOZ3 ST6GALNAC2 TBX5 IRX1 STK32B PAK6 DUS1L ACTN4 IKBKE HAPLN2 TSC2 PRMT2IP NCKIPSD TPCN2 CSF1 TNIK ZNF385C EMX1 SOX11 KANSL1 CR1 NEFM ERICH3 RAI1 FICD SRRM1 MEX3A PER3 STK31 GPC1 UNC80 ACAT2 SHANK3 ANKDD1A TFAP2B RSPH14 CBR3 FAM110A MSX2 HOXA13 KANK3 UTS2 KCNB1 FRAS1 FGF20 SLC39A12 CTNNA3 NLGN4Y SRGAP3 PIPOX CDON ATN1 YEATS2 EDA2R TOR1AIP2 SNTG2 SNX8 TMC3 WLS WNT3A ZNF536 MAP2K3 ABCC10 TBX1 GABRQ ARID3A RGPD1 STK38L PNPO ATP8A2 CEP164 AASS GNG4 MCM9 CBX6 ZIC3 RHBDF2 TNS2 ADAMTS7 SLC9A4 ALPK2 SP8 CA13 FBXO41 LEPR TMEM215 MAN2A2 OGDH SZT2 FNBP4 ADD2 CAMK4 GPR88 RHOBTB2 CHTF18 SLC2A4RG LIN28A MAPK8IP1 SHLD2 SLITRK4 PATL1 PCDH17 SLC26A9 CHD6 PAX6 PLEKHA6 TMPRSS11F TRPS1 CEP131 KL ACSM5 ABCA3 STARD8 HAL VAX1 CLDN19 LMO3 MAP4 IKBKG FUT9 KCTD16 CEBPA MAB21L3 FBXW5 PHLDB1 GRIN1 EIF4G1 AADAC ZNF827 SNTB2 KCNK9 RBM3 ACACB UBAP2L FOXC2 PAX9 PIGR SUOX MGAT3 LRP1 TMEM184B ARHGEF11 DPP6 SLC39A5 SALL1 MPDZ LINGO1 LRP1B SPRY4 TSC1 ARID3B GRIK2 AMER2 CHRM3 GSE1 BAHCC1 USHBP1 PNPLA6 ABCA12 IL1R2 SIX6 DDX42 SYT10 TFAP2D EEF1G MAZ SORT1 LOXL3 LRRC75A LVRN ZNF362 SLC20A1 ASIC2 PPT2 EBF1 CDH19 MACF1 GLUL NOX5 RSPO1 PRDM8 HOXD11 LTC4S ADORA2A CUX2 HAS3 PIK3C2B MDN1 HNRNPUL1 ANKHD1 BRWD3 GRIA4 ZNF687 LAD1 SUCNR1 PIP5K1A CPN2 ABAT MAB21L1 GTF2IRD1 FGF13 TEAD3 KSR2 PTPRT PJVK SLC45A1 ABL2 PCF11 DOT1L SEBOX ACMSD PDE4C LRRC4C CNOT12 POGZ AGR3 SKOR2 KIF12 CNKSR2 RAPGEF6 EFNA2 NFIC TRPV3 PCLO NCKAP5L ILK PLD1 SOAT1 TYK2 DMTN TNS4 EWSR1 VPS53 HDC PASD1 UNK CARD11 SPATA46 ONECUT1 SMTNL1 GLRA2 RUNX2 NEK8 FOXQ1 SLC38A7 DNAJC16 IGSF9 TRAM2 PGP ARHGAP39 AHDC1 FBXO21 BAZ2A ELAVL2 MECOM SAMD11 ZBTB7C SPTB OLIG3 CDH23 CACNA1I THRAP3 TRAF4 ABCA13 IQCH FRS3 HADHB WASF2 EPHA5 PIEZO1 OPTC KANK4 VPS28 CACNA1B MINAR1 SOX18 FGF4 PALD1 APBA2 GRID2 BCL9L HAPLN1 VGLL3 RIPOR1 RPTOR JPH2 CAPG HYDIN LRFN3 CNTRL CDH9 DOP1B UNC79 TOGARAM2 SNED1 CASKIN1 XYLT2 GLDC FES AXIN2 SLC16A6 L3MBTL1 ABCA2 STK4 CREB5 CADPS USP2 HOMER3 CPAMD8 VPS51 GPATCH8 HMGCS2 MAST3 SLC15A5 MYO1C TNRC18 CAPN9 SORCS1 MAP1B SOD3 HSPH1 ADGRB3 COL25A1 IHO1 TSHZ2 DNTT DAZAP2 SUPT5H FCRL4 SLC13A1 FZD2 TANC2 VWC2L MTHFD1 ZNF142 BRICD5 ANK1 SLC7A5 APEH DGKI VANGL1 GFRA3 ORMDL3 GPM6A CLDN8 CREBBP ANKRD11 C2CD2L DCHS1 COL18A1 SLC25A10 PAPSS2 GLCE TPO TRIM8 RBFOX2 FSCN1 RNFT2 DOCK7 HOXA9 CLCA1 DGKH CSF3 ANKS1A CLVS2 WNK4 FZD1 GIT1 MYO3A ARID3C DNAH8 ZFHX3 PACSIN1 MAP1A MAMDC4 DLGAP1 PHKA1 SLC13A4 SYNDIG1 SSH2 SNORC IDO2 NOXRED1 KCNH5 SMARCC2 DGKD EVPL UBTF FURIN RBMS2 SSTR1 ACKR5 CHPF ACBD7 PPP1R3B FUBP1 CDX2 TMEM196 RETSAT ANKEF1 CDIPT SMARCA4 PAX2 IRF5 SYT4 LOXHD1 POLR1B RIT2 RYR3 OLFML3 STMN2 RAB11FIP5 SLC23A3 EPHB1 CDCP2 ABCB5 KHDC4 KATNAL2 OCA2 FAH KIT ZNF407 CNNM1 ETV3 PMM1 ANPEP CABYR KLHL35 TAL1 BRD4 BLACAT1 GJB1 TLN1 HOXB8 TCF4 RASEF CACNA1C ALG3 MAF UROC1 SLX4 HECTD4 QPRT IL12B ABCA9 LIMK1 PLXND1 GRIN2B RP1 MOV10L1 CCDC81 FRMD8 DNMT3A CCNT1 POU6F2 CLDN25 PKHD1 ARHGAP33 STAT6 KCNJ12 STX1A ACAN TRPV6 ECE1 TMEM266 CNTNAP5 CDKL5 MYO18A UBN1 POLA2 RALGAPA2 TMEM132C SBNO2 STIP1 EDN1 AQP4 AEBP1 BHLHE22 KAT8 ASH1L NCAM2 WIZ ATP13A4 GRIK3 MAP1S APBA3 COL22A1 AMIGO3 TRIM28 ZHX3 FKBP10 RAD54L2 CCDC3 SPAM1 TENM1 FZD10 TSPAN15 GPR156 ABCC5 PTPN23 LAMA1 TBX4 EN2 SRC GPR85 TIMP2 ABCA5 TMEM233 IGDCC4 TMEM178B ZC3H18 PAPPA RELA PRODH DOCK4 RXFP3 RNF44 ASIC5 METRN KRT3 SSBP4 MSLN TFAP2A CEP170B SOX1 NOTCH1 C3orf18 BOP1 MYOD1 CHADL DNMT1 PGAP6 IGSF10 DPP4 ZIC1 PCSK6 MYBPC1 LPAR3 LRRN2 SIK3 SALL3 CPEB1 DLEU7 SDC3 LRRIQ1 ZBTB17 TMC6 AK5 FOXN1 MAVS FOXG1 ABCB6 ALDOA NRF1 PRKAA2 WASHC2C TMEM259 NETO1 RBP7 SLC4A1 DLST SDS ALDH3A2 INTS3 OTX1 ZSWIM5 TCERG1L SLC24A2 ITGB4 TNNI2 SIX2 IL22 SETD2 FAM135B PTCHD4 GRM1 TMEM127 CASKIN2 NKX2-1 SLC25A22 MYH7B GNAT3 GNA11 SLC6A11 AAK1 HOXA11 LPAR2 FUS GART NELL1 FKBP1B NAPB FCER2 HK2 XKR6 SGSM1 KLK7 SLC17A6 LASP1 DLGAP2 SIPA1 ATP13A2 SLIT1 ZNF628 HPSE2 DST OTOA TFG WIPF2 KMT2E INHBE TMEM158 EGFLAM BICRA CHRNB3 SLC25A37 PRDM12 EFCAB12 RIMS1 WDR90 PPP1R3C BBS7 SRRM3 SOCS3 ZNF638 RPRML PLEKHG4 TGM2 SLC12A9 TBX19 TMIE NMNAT2 PLAAT1 RXFP1 ISL1 SLC5A11 HEBP2 HMGA2 TBX22 RPS6KA1 ZNF804B SLC8B1 SNPH LMAN2L ELL2 NHLH2 EVX1 KCNA6 LRRTM1 NXPH1 DPP10 FOXP4 TLCD5 HEG1 KCNJ2 ARID5A ATAD3B GGA1 NEFH SKIC2 AFAP1L1 SLC9A1 BDNF SBF1 NR2E3 VGLL1 ENG CELSR1 TMOD2 MFHAS1 AHCYL1 APEX1 FSTL5 NHSL3 MSI1 DNAH17 INSYN2A FHIP1B VWA5B1 CSK EPHA8 HSPG2 SPATS2 BRINP2 MAST2 RERE KDR ZNF646 NSD1 PLXNA1 TMEM161A MYOM2 MDGA1 ARL14EPL MAPT BNC2 DMRT1 NEUROD6 NOXO1 SLC35F1 FMNL2 SHROOM4 SLC23A1 PYROXD2 CYP26A1 NABP1 ATXN1 NEURL1B STAB2 RBM24 CDH8 ZNF318 TJP3 EMILIN3 FIGNL2 C1QL1 PCSK4 SIX3 MED12 GAB2 TNFRSF25 MICALL1 CRY2 CLIC6 TNPO3 SRSF5 FASTK ASL CAPRIN2 SOBP ROS1 CFC1 KIAA1217 AAMP POU3F4 LARGE2 ALX4 WASF3 NAV1 NUAK2 MEX3B NFIX LHX9 AGBL1 DHX34 HHLA1 PTPRS ARHGAP27 PIP4K2C KCNQ2 HOXC8 NUMA1 EIF4G3 ARHGEF2 MPND ASAP3 PPP1R37 DSG4 PLCD3 PGPEP1L DKK2 STC1 ZNF648 BRD2 CADM2 RAB11FIP3 SYNGAP1 ZC3H4 AP1B1 RGL4 CAMK2A KCNK2 UNC5D RAP1GAP2 OGT CFAP69 GRID1 CAD EHHADH DYSF SCN1A HIP1R KCNH2 ITPRIPL2 GABRG3 COL27A1 SYNPO USP48 KIFC2 FAT2 ANO2 CCNT2 FSD1L SYDE1 CCDC160 PCDHAC1 POU4F2 CAPN15 SPG11 CACFD1 ARAP3 MADD BCORL1 PEAR1 OTOP3 ZNF609 ADGRA2 MYOG JADE1 GDPD1 NRXN3 KLHL33 EXOC6B FKTN RPRD2 PER2 GLYCTK RRBP1 ITPR3 ALPK1 STAB1 DHX30 SEC31A SCN3B CNMD SHC3 KCNG1 ELL MAPK8IP3 MISP HCK LBX1 POM121C SYTL4 NTRK3 ST6GALNAC1 OSBP2 MYT1 XDH DDX55 EFTUD2 MPRIP SLC16A14 DCTN4 ASB18 SAP130 SHMT1 FLVCR2 IGSF11 PLCE1 LAMA5 RALYL KRT18 VSTM2A TRPM1 RRP12 MOG SOX9 CDK18 AR TEP1 SLITRK1 GRIK1 PPRC1 ITGA2B FGF9 DGKB WNT3 VGLL2 MPL TRIM71 TTC7A PRDM6 ADAM33 FNDC5 TRIOBP CORO6 P3H2 KMT2D CBLL1 PIGY PIGV BMP3 PPFIA2 SLC19A2 RGS17 CDH1 CSMD1 USH1C HOXA3 BCKDHB EHF FHOD3 ZDHHC23 MTCL1 SLC5A6 TRPM6 GDPD4 PPL DNAH10 NT5DC4 PLPPR1 DAG1 OR6B1 VASN

Column: mmc1.xlsx-T2-ClCh_vs_T3-VegCh_up-gene_name
Genes (196): PRL PLCE1 BCL2A1 EXO1 PPP1R1A CTSA OTOP1 PLK2 MCM9 MPND GNG4 KIF4B CDCA3 CHAF1A IFI27L2 ITGB4 AURKB PKMYT1 KCNH2 NCAPH2 MIS12 ELFN1 NSG1 NELL1 MOG CALCA ASS1 FAN1 PRSS3 TPO UBE2U PBK EVA1A ASB9 DRAM1 MKI67 STING1 ATPSCKMT PKP2 CDKN3 ACSM4 SLC7A2 UBE2QL1 SLC5A10 GJB3 ARFGEF3 SMAD6 PDCD1 NCAPG FOXG1 TMEM266 WNK4 KPNA2 CENPE PAX6 KLHL31 CDT1 MAK BUB1B TOX2 ASPM KCNS1 GRIK3 ABCA12 SMC2 AMY2A RAD51 KIFC2 ACOT9 TAL1 CDC20 MCM5 OR6B1 KIF2C NSD2 MXD3 KIF24 CCNA2 LAMTOR1 ARHGEF2 SPAM1 CLDN3 MEX3B ZNF407 DKK2 HAL GPR157 ACOD1 BARD1 CHEK1 E2F8 SASS6 ANKEF1 GTSF1 NCAPD3 SLC35F3 E2F1 TLCD5 CENPK KIF18B SLC13A5 CDKL5 IFNG IL4I1 MAP3K7CL MAOA VSTM2L SKA3 KIF20A MMS22L SPDL1 DLGAP5 FANCD2 MCM6 B2M TMEM220 OLFM3 HMMR SYT6 PLA2G1B MCM4 FSD1L RND3 CEL COPRS CKS1B GPX8 LRG1 TMC6 XKR6 CTRL DSCC1 SOCS2 ADGRB1 CDK1 SEPTIN3 NHEJ1 CDCA7 PHYHD1 SLC9B2 STMN1 PER3 LOXL4 CKB CSRP1 ATP13A4 KCNH1 PNPO EN2 KYNU COL4A5 REXO5 DELE1 CACNA1C FRMPD2 TRPM1 RRM2 HOXD11 TMOD2 INPP5F SKA1 STAP2 ART1 CIP2A EDA2R GINS2 CLCA1 KLK7 SEMA3B METRN ANKRD33B RGS7BP ENO2 CD101 MAZ PPFIA2 DPP10 SLC5A11 UPP2 CDKN1C OBI1 CCNG1 OBSCN MCM3 SHPK CCL26 CENPH RPH3AL CDCP2 RAB38 MCM2 RBP7 TOX3 ELF3 COL28A1 UHRF1

Column: mmc1.xlsx-T3-VegCh_vs_T1-BASAL_up-gene_name
Genes (497): SNED1 SOX18 KCTD16 SHLD2 ANO2 PTCH1 VPS13B KCNG3 EHF FOXN2 CARD10 MYO1C SLC38A10 CCNT2 MTTP SHQ1 CBX6 ING5 UBN1 SLC6A2 POU3F4 PGPEP1L ARRDC4 SEC31B ABCA13 BCL6 LARGE2 VEGFA MOV10L1 KCNJ2 STEAP4 ARID3A C3orf18 CSMD3 GLCE S100Z SLC5A8 PTPRQ FOXE1 TMEM158 DDAH1 STK40 EFNA2 VANGL1 TOM1L2 SMARCC2 ARAP3 SETD2 NEFM SIK2 HBE1 CDK18 SBF1 RGSL1 PPARGC1B TMEM184B MPC1L YJU2B TBX22 C6orf89 RARS1 RIMS1 CASKIN2 MEX3A NHLH2 SNX11 NCOA1 HSPG2 APLNR LAMB3 ABAT FSCN1 ACACA MAVS NHSL3 BMP3 SYDE1 OGDH DRD2 HAPLN1 SLC25A5 CSMD1 TMEM259 G6PC1 LRRC8C ABCC10 LOX SLC2A1 TMEM127 SUN2 CNTNAP5 CDON EIF4G1 PCSK6 LEMD2 DPP4 TFAP2B DUSP22 DUSP14 NUFIP2 ATP2B2 RAB11FIP3 SHANK3 ATAD2B PCDH12 TMEM45B MMD SNX8 VSTM2B ZNF618 ZNF555 LRRC58 NFE2L1 FAM110A ALKBH5 SLC39A12 JPH3 SNTG2 BRF1 ACKR5 TYK2 ETFBKMT STK38L SSTR1 FGF4 PACSIN1 VWA8 PKD1 AREL1 THRSP TMEM196 CYP2W1 FADS2 STAB2 RALYL CCDC85C BHLHE22 TUBB4B CEP170B ARHGAP31 BLTP2 OPHN1 OPN3 PRSS35 NUDT9 SOBP ZNF646 SMOC1 PNPLA2 PPP1R37 BRI3BP BBS7 PPM1L TCERG1L SLC25A47 KDR SUGP2 DLAT EFCC1 IL31RA PGM1 GRPEL2 MT-ND5 ACLY CCNG2 APOA4 TNS2 SLC39A5 PIP5K1A ADAM15 ALDOA CDKN2B PDHB DNAI3 RAB11FIP4 FLT4 SLC25A22 FIGNL2 CNPPD1 EEF2 ITPRIPL2 RPTOR NUMB HADHB HDC CD248 R3HDM2 ECE1 ZHX3 SYNPO CNMD EXOC3L1 ABCA2 AOC1 ME1 P3H2 TTN DYSF PRSS57 CHTF18 GPM6A INHBE LAMA5 PIGV FABP1 SDC3 SLC12A5 ANKRD11 JADE2 RPUSD1 KDM5B TEAD3 PLAAT1 CEMIP CHST13 PDHA2 NTSR1 CSF1 OVCH1 EIF2AK3 MRM1 PTK7 TP53I11 DLGAP1 CFC1 EHHADH FSTL5 SLC20A1 BCKDHA MFN1 SLC44A1 ADAMTSL2 FZD10 SCN3B GFRA3 EPHA5 PIPOX PLIN1 TNFRSF21 MELTF FZD8 TADA2A PLXNA1 MYOM2 SREBF2 CDH19 D2HGDH TINAGL1 ADIPOR2 AAK1 NSD1 TFAP2A USP31 KIT FRMD8 GRIA4 BRWD3 FOXA1 HECW2 JUP PEX11A LPIN1 ABCA5 ANK1 TMCC2 KMT2D RAI1 FGF9 TIE1 BAHCC1 TGOLN2 FGFR1 PATL1 SIX6 EIF4G3 DNAJC16 UTP20 MAF HMGCS2 C2CD2L RBFOX2 TTLL5 BDKRB1 RFLNA EIF4H ZNF609 MACF1 ITGA2B FASN INSIG1 RAB25 MEI1 CCNT1 ANKS1A ZNF362 HERC1 PIEZO1 PSMD2 RIPOR1 TMPPE GLUL ATP13A2 WBP2 LLGL2 PITPNM2 MYORG SLC5A6 ARHGAP40 SEMA4G ADGRA2 ABL2 IMMP2L GGA1 MTSS2 BAZ2A ITPRID1 PAPSS2 LRP1 LPAR3 GPATCH8 VAX1 ACTN4 HOXB8 PLPP3 ETS2 CADM3 RNF169 COL13A1 WIZ TSPAN18 SHROOM4 ABCC5 GFM1 PTPRR COL22A1 FZD5 ARHGAP35 NECAB3 SLC25A25 PRDM13 TRIOBP DDO CLDN5 FHIP1A PLEKHA6 RASD1 PIK3C2B SOCS1 USHBP1 ADRA1D PNPLA3 BRINP2 DNAJB5 IPO13 PLXND1 MID2 PTPRS VPS53 NEURL1B CDH1 SORT1 ACACB AFAP1L1 SLC6A15 H6PD CLMN RSAD1 NOTCH1 FURIN PRKACA ADORA2A GPC1 TNPO3 PNPLA6 CDIPT DGCR8 HIP1R TOR1AIP2 TRIM9 VPS28 ENGASE TIMP2 GRID1 SLC26A2 PNOC CRY2 PAX2 IGSF10 SGSM1 HOXA9 MAP4 ACMSD ELOVL1 ELOVL6 KAT8 SEC31A IGDCC4 ADAMTS15 WDPCP DDX3X IDH3A MT-ND4L CDH8 MFHAS1 CSK BOP1 FKBP5 MEF2D CHAC1 DAZAP2 PCLO SYNGAP1 FCHSD2 TBX5 BRD2 MSI1 PLXDC2 RAD54L2 MAP7D1 KIAA0513 PIGY ESR1 DGKZ NOXO1 CARNS1 KHDC4 ENTPD5 SLC29A1 EMX1 PCDHGC3 ABHD2 DENND2A PCBP2 ASH1L SLC45A1 WNK4 AKR1E2 LRRTM4 DOP1B LAMA1 QPRT ANKRD52 MSLN TEP1 MAPK8IP3 ARHGEF10L CNNM1 SLC23A1 SPRY4 MAPK4 NCOR2 KANK3 MCAM KIAA0319 PGP ACSL6 NEFH PMM1 PHF12 EFNB2 SP8 NEK8 LIMK1 HEG1 ROS1 GNAT3 GDPD1 STAB1 SLC4A1 VGLL2 ABCB5 TP53INP2 UGP2 SGPP2 SCD PGAP6 MYO18A LMAN2L GRIN1 VWF MAN1B1 MEIOB PHKA1 INSYN2A DAAM1 PCDH19 DNAJC5 LBX1 AMIGO3 OTX1 EPHB1 ZIC1 PTPRU IGSF9 NR6A1 ITPR3 SUPT16H

Column: mmc1.xlsx-T3-VegCh_vs_T2-ClCh_up-gene_name
Genes (56): PI15 ACCS CARNS1 OPN1LW STYK1 TMEM47 CYP2C18 SESN2 PNPLA3 ATP2B2 DDO OVCH1 ADAM32 PRSS35 G6PC1 DRD2 PCSK9 FGFR1 ONECUT3 ABHD4 CYP2W1 ADRA1D EGR3 DNAJB5 TPPP PDE11A CFAP61 EGR1 SCD ME1 C14orf180 SIK1 ARMH4 GADD45B THBS2 GALNT18 H4C9 APLN FOXE1 LARP6 CD83 GGACT ALDH18A1 PTDSS1 MIOX GRIN2C ARL2 CHL1 ASNS SRL IGFBP1 CHAC1 ARRDC4 RFLNA DUSP5 BMP7
